Gene lists read by software from the paper's tables and supplementary files (Rummagene). Names were converted to human gene symbols, whatever the organism studied; row order is not kept.

Genes (6): BRCA1, BRCA2, CDH1, PTEN, STK11, TP53
Column: pone.0097408.pdf-0-Gene_Symbol

Paper: PMC4022661
